Paper: PMC12568457 (part 1 of 2)
Source: Rummagene, which extracts columns of genes from supplementary tables. Genes are given as human symbols even where the study used another organism, and not in the table's order.

Column: Table3.xlsx-Aging_Atlas-Gene_Symbol
Genes (501): HSPA9, RPS6KB1, IGFBP2, ULK1, IFNB1, TNFAIP3, MT1E, PRKACB, GHRHR, SESN1, COQ7, NUDT1, NCOR2, CNR1, BRCA2, PPM1D, NFKBIA, CTNNB1, TAB1, ATG13, BRCA1, ADCY7, UBE2I, BCL2L1, SERPINB2, TAB2, EIF5A2, SYK, BIRC2, SIRT2, POLD1, HOXC4, MYC, PIK3R2, TMEM67, UCHL1, BUB1B, EIF4E, UCP1, GRB2, EHMT2, CACNA1A, DBN1, RAE1, PIDD1, GAPDH, TERT, ARHGAP1, MMP13, FOXL2, BIRC3, FOXO1, MMP7, ADCY1, PRKAA1, PDGFRB, MAPK3, RB1CC1, CXCL2, SESN3, EIF4EBP1, PRKAA2, HOXB7, MYD88, CSNK1E, STK11, TIMP1, TRPS1, TNFSF13B, RET, TERF1, PIK3R3, FOXM1, CXCL6, CAMKK2, ALDH2, DCTN1, TP73, FGFR3, ENO1, RIPK1, PRKACA, RPS6KB2, CHCHD2, TOP2A, FOS, RPTOR, FGFR1, MYLK, EPS8, SIRT3, EIF4E2, MVK, CAMK4, EEF2, PRKCA, RELB, BMAL1, CSF2RB, ATG101, CBX7, MMP3, NGFR, PCK1, SUN1, RGN, TRAF2, ATF4, PRKAB1, GHRH, CCL26, RHEB, ITGA2, ERCC1, PPARA, SIN3A, CD9, HK3, HIC1, MT-CO1, TP53BP1, NCOR1, IGFBP1, POLG, BAX, HSPA1A, RPA1, HRAS, JUN, UCP2, HMGB1, HMGB2, CCL1, PRKAB2, MIF, AXL, BDNF, MXD1, APP, ELN, SST, FGF7, WRN, PLAUR, EGFR, TPP2, PRKCB, SIRT7, SESN2, IGF2, GDF15, CCN2, PTGS2, PTK2B, TNFRSF1B, EGR1, NRG1, PTK2, AKT1, TOP1, GTF2H2, PLCG1, GPX1, MAPK8, BCL10, HSP90AA1, TSC1, FOXO4, TIMP2, SNCG, AKT2, TOP2B, TXN, AKT1S1, E2F1, CEBPA, CCL19, POU1F1, TOPORS, PRKACG, BAK1, CYCS, SOD2, RB1, AGPAT2, FBP1, AGTR1, GCLM, PIK3CA, MAPK9, GSTP1, TOP3B, HTT, ADCY3, GH1, PIK3CB, PPP1CA, EP300, FEN1, CDKN2B, CCL4, SPRTN, ADIPOR2, TNF, FGF21, UCP3, CDC42, CXCL1, GPX4, PDGFRA, IL7, TICAM1, CXCL8, PTEN, LMNA, BMP6, KRAS, TLR4, SLC13A1, CREB3L4, LMNB1, TAF1, STUB1, C1QA, PSAT1, PDGFB, ERCC4, GRN, HDAC1, IL2RB, FGF23, TCF3, INSR, ATP5PO, CDK7, TNFRSF11A, DDIT3, STAT5A, RFC4, BSCL2, PMCH, IL2RG, SSTR3, DGAT1, PROP1, GSK3B, PCMT1, HGF, PRKCD, CD14, CDKN2A, MAPK14, NFKB1, H2AX, ADIPOR1, CAT, CLU, EDARADD, PSEN1, ATR, FAS, MMP10, PIK3R1, ADCY4, CREB3L3, APEX1, YWHAZ, SDHC, PON1, SIRT1, PEX5, TIRAP, SERPINE1, PML, TRPV1, IL7R, TNFSF14, KLF4, PYCR1, ADIPOQ, GCK, APPL1, IGF1, ERCC6, HDAC3, HSPD1, PRKAG1, RPS6KA5, PIGF, CREB3L2, GRIA2, LEPR, HIF1A, VCP, ZMPSTE24, GDF11, MTOR, DLL3, RELA, VEGFA, ADCY2, NRAS, BCL2, CCL13, HSPA1B, PRKAG3, IL1R1, EHMT1, LEP, TNFRSF13C, CCL20, ZAP70, SHC1, BTK, KCNA3, PARP1, XRCC5, CD40LG, BMP2, TP53, PRDX1, HSF1, PIN1, EFEMP1, MAX, UBB, ARID5A, KL, NR3C1, CISD2, NOG, CHEK2, CCL21, BCL2A1, IKBKB, CCL3, TRAP1, PLCG2, RAD52, CREBBP, IL15, AREG, FOXO3, PECAM1, STAT5B, TRAF1, ADH5, IL1A, JAK2, TRAF3, PRKCQ, IGFBP3, PDPK1, GSTA4, TERF2, CTF1, IRS1, A2M, VCAM1, HTRA2, AR, MED1, TNFSF11, MAPT, IKBKG, AKT3, ERCC2, ADCY5, NLRP3, PCNA, BUB3, CETP, PRKDC, ABL1, CCNA2, CEBPB, MXI1, GSK3A, CXCL12, CCL7, CREB1, FLT1, EMD, JUND, SP1, AARS1, HSPA8, ERCC8, S100B, PPARG, GCLC, NGF, ADCY8, ERBB2, ALDH9A1, TRADD, HDAC2, TNFRSF11B, SOD1, IRS4, MMP2, TNFRSF10C, ESR1, PTPN11, CD55, TSC2, AIFM1, EEF1E1, DLAT, CLOCK, HESX1, MAP3K7, ADCY9, INS, IL2, RIGI, IL6, ADH1B, TGFB1, TRAF6, CDKN1A, EEF1A1, XPA, ERCC5, PTPN1, FADS1, CXCL5, ATF6B, MDM2, TFAP2A, GHR, ATF2, APOE, CREB5, RECQL4, XRCC6, IL1B, KCNAB3, TFDP1, WNT2, PTGES, MMP1, SUMO1, MAP3K14, NFE2L2, EGF, GSS, NFKB2, HELLS, NFE2L1, BMI1, CFLAR, SQSTM1, PRKAG2, APTX, SIRT6, HBP1, MLH1, RAD51, RACK1, CDK1, SOCS2, ERCC3, MMP14, TP63, PLAU, VEGFC, POLA1, EPOR, MAP3K5, APOC3, CARD10, RICTOR, MMP12, TRIM25, CALR, IRS2, IGF1R, TNFRSF1A, IL6ST, PPARGC1A, POLB, PAPPA, NBN, RORA, PIK3CD, MSRA, EIF4E1B, ATM, STAT3, BLM, PIAS4, ATG5, XIAP, ADCY6, ENO2, CREB3L1, CREB3, GSR, LRP2, TBP

Column: Table3.xlsx-Human_Ageing_Genomic_Resources-Gene_Symbol
Genes (1058): FIS1, BMPR2, SPARC, HJURP, ASPH, IFNB1, CCND1, MECP2, SIRT6, KDM4C, MOS, RNASEH2A, CDKN1B, PROX1, DMTF1, FEN1, RPL11, SQSTM1, MATK, AGTR1, CTSD, ABI3, RBP2, HIC1, GPX1, TLR2, SFN, STAG2, STUB1, MED1, TPP2, DTL, MEF2A, ULK3, ZNF217, SMAD3, IMMT, HTRA1, PLD2, DNMT3A, EEF1A1, PYCR1, ALKBH3, SIN3B, TOPBP1, MAP4K1, MDM2, RRM2B, GMNN, NCAPG2, ATF6, NRSN2, NFKBIA, STK40, BCL3, MAEL, ZFP36, GH1, TOP3A, MSRA, ME2, EIF2AK2, EP300, ASF1A, JUN, CD34, TBX3, SRSF1, NUDT1, BTG3, USP1, RNASEH2B, SIAH1, AGR2, C1QA, HNRNPA1, MEOX1, TERF2, PPM1D, MDC1, MMP9, PRKD1, PPP1R13B, TP53BP1, ITSN2, SLC5A2, CDK5, ARID1A, ADCK5, AGO2, LPAR1, SUMO3, SLC16A7, SERPINE1, YPEL3, SPIN1, HMGA2, SMARCB1, SP1, CEBPG, TGFB1I1, YEATS4, SSX2, NUTF2, UBB, EGR1, TMEM9B, TP53INP1, PINK1, ITGB4, CHEK1, RRM2, TPX2, SMARCA4, FOXD1, NCAPH2, DICER1, PPARA, SUZ12, TERT, CARM1, VEGFA, LRRK2, CD28, KCNA3, ACER2, LATS2, RBL2, GAPDH, DNMT3B, CNR1, TIMELESS, FOXO4, CIP2A, ABI3BP, SOX2, CDKN1A, NUAK1, NLRX1, CREBBP, PMVK, FANCD2, ATG4D, DGCR8, ATG7, CASP2, BRAF, GCLM, CDK4, MME, TP53, IGF2, INCENP, CDCA4, ABCB1, PITX1, TOM1, GATA4, MDK, BLVRA, HESX1, MAP3K7, APOE, SPHK1, RAD21, OPA1, ZNF148, EIF2AK3, ERCC5, CDKN2AIP, TOP1, MAGOHB, MTOR, ACKR1, KIFC1, PPIB, LIN54, OXTR, EEF2, PIM1, E2F3, MAP3K14, ID1, MAGEA2, BCL2L1, SLC52A1, PIR, AAK1, MAP3K5, SUV39H1, STAT5A, NEK6, TRRAP, PTPN1, MORC3, HSP90AA1, BMS1, MCAM, BAZ1A, SPRTN, PTGS2, TNF, PIN1, LAMP2, PON1, ALDOA, CTH, TLR8, UCP1, ARPC1B, SOCS1, NR1H2, TSC22D1, HELLS, RRP8, WNT16, GKN1, HSPA1A, HS2ST1, ERBB2, EIF4G2, MAVS, SDHC, TRPV1, SALL1, MAD2L1, RELB, RPS6KB1, DUSP21, APOC3, INPP4B, BUB3, BCL2, GRK4, ENTPD7, CDKN1C, OTX2, BAG3, DDB2, RASSF1, CLOCK, IGF1R, CUL4B, AKTIP, IGFBP2, KSR2, HNRNPD, FGF21, PSMA2, SUMO1, BSCL2, E2F7, YAP1, FOXP1, DDIT3, GEMIN2, FLT1, MAPK8, POLG, ATG12, IFNG, MYBBP1A, YY1, MCRS1, BUB1, ATRX, UTP6, FXN, PLCG2, TBX2, CISD2, RAP1GAP, DDAH2, IGFBP7, HMGB3, PIK3C2A, KDM6B, BMAL1, PROP1, CLU, ATR, WIF1, FSCN1, PARP1, SAMHD1, NEK1, TOP2B, UBTD1, COQ7, CBX8, LOX, ARHGAP1, THRB, SRSF3, SNAI1, XAF1, MEN1, ERRFI1, MVK, APEX1, ATRAID, UCHL1, METTL14, HDAC2, IL2RG, GDF15, WSB1, CKB, TIGAR, IRAK4, RAN, SOX4, SGK1, FXR1, PTPN11, DHRS2, SDC1, TRPM8, ETV6, BMP4, NUDT5, FBXO5, PRKD2, NFE2L1, CDK2AP1, ATP5PO, GSTP1, PPP1CA, CYB5R3, GSK3B, FASN, PCMT1, HSPA8, SIRT3, CDK18, S100B, HOPX, BHLHE40, XPO1, PPP2R5A, ATG10, PAPSS2, HSF1, JAK2, SREBF1, RAD52, CSNK2A1, RAD51, ERCC6, RBBP4, PMCH, POU1F1, SRF, GMPS, UBE2C, TXNIP, EGF, HEPACAM, NBN, SETD1A, XRCC6, CCN6, MAP2K7, MCL1, PTK2, PPARGC1A, DGAT1, ENDOG, BCL2L2, ARRB1, DNMT1, PI4KB, STK4, XPA, GRN, CBS, ERCC2, RNASEL, HSP90AB1, SOD1, EPHA5, TGFB2, SIRT7, HSPA1B, NADK, RET, CDC45, TTK, PRPF19, UBE3A, CLCA2, CDK2, ERVW-1, GNMT, RANBP9, PDCD4, SFRP1, SMG1, KDR, DDIT4, PRKN, SIRT1, KDM2B, KIF20A, CD82, NANOG, SOX1, CTSB, SELENBP1, E2F1, SENP1, MXD1, SMARCD1, CD40LG, LIN52, POU5F1, KCNJ12, SMAD2, HDAC1, WWP1, NEK9, EGR2, CCN2, CHAF1B, AKT3, SAT2, MCM7, MAP2K3, TERF1, HIF1A, JUNB, IRF5, NCOR2, IRF7, CAPNS1, MMP7, RPTOR, GRK6, KDM1A, CTNNB1, HYOU1, RPA1, RRAD, POT1, FBXO31, ECT2, MYD88, NDST2, UHRF1, TWIST1, ABL1, BIN1, PHB1, KEAP1, ZEB1, ARF1, ING5, TBP, GDF11, PRODH, ITPR1, IRS1, BRD4, BECN1, FBXO4, ZCCHC10, TYMS, PCK1, TBK1, RTN4, CYBB, DPY30, BMI1, VENTX, HSPA5, NEK2, MORF4L1, ATF2, MTDH, DEPTOR, ERCC1, SLC31A2, PAX8, PAK4, RPS9, FASTK, MINK1, NOX4, PDPK1, VCP, MAX, TEAD1, HK3, HOXA9, TGFBI, SIK1, NLK, CCNB1, ORC1, CEBPA, SIN3A, PARK7, GLI1, NF2, AGPAT2, YBX1, HNRNPA3, STAT1, ASAH1, CDCA2, TLR10, RRM1, PSMD14, DKC1, TXN, LMNB1, AR, RGN, BRCA1, NEK4, SOX5, PTEN, FERMT2, WT1, ATP6V0C, WNT2, AURKA, MAPK14, GNG11, FBXW11, RECK, MDP1, GSS, HSPD1, DBN1, IL2, PRMT6, RPS14, XPC, TLR3, RBP1, GTSE1, BNIP3L, COX5B, CNOT6L, SMC1A, ANXA5, POU3F1, LGALS3, NGFR, TRA2B, PTPN6, LCN2, LEPR, ALOX15B, RUVBL2, ATF3, BRCA2, EZH2, HTT, NFKB2, MYC, MAPK1, SERPINB2, PCNA, IGFBP3, MAPK3, MRTFB, PYGL, PTTG1, TOP2A, ERCC8, AKT1, GHR, ANAPC1, TAF1, UBE2I, APTX, TP53I3, ING1, CCNA2, CSNK1E, ILF3, CAT, CNOT6, PIK3CA, TYK2, GRIK2, MOB3A, TGFBR2, CPT1C, MUC4, CXCR2, IGFBP5, EGFR, NEDD4, TRDMT1, GSR, BUB1B, NFKB1, PDCD11, SELENOH, NSUN2, CLSPN, CDH1, H2AX, EIF5A2, GRB2, FGFR1, CSNK1A1, UBE2V1, TLR4, ZMYND11, PIK3R5, PGR, KCNA1, CALR, BTG2, PLK1, AKT1S1, FGFR3, EPHA3, CBX5, SNCG, ARG2, MARCHF5, BIRC5, SLC25A5, MIF, EID3, AKR1B1, LEO1, PDGFRA, DUSP3, KAT5, RBM38, STK11, SLC13A3, A2M, TAGLN, PRKCH, ATXN10, HOXC4, CREB1, MEIS2, NFE2L2, AKAP4, NOX1, SORBS2, CHEK2, ESPL1, CLPP, ANLN, SMC2, EEF1E1, CDK1, MYBL2, PHGDH, KDM4A, NQO1, NR2E1, PURB, ZDHHC3, FGFR2, RCC1, DIDO1, IFI16, RAE1, RBX1, DIRAS3, AURKB, CDK5R1, FERMT1, SSTR3, NBR1, STIM1, PDIK1L, POLB, DYRK1A, YWHAZ, LMNA, STAT5B, UBE2V2, USP28, RASSF5, SYK, RACK1, INSR, MRTFA, CAVIN1, ETS1, GTF2H2, RECQL4, SMARCA2, ITPK1, MKRN1, FOXM1, FNTB, ITPKB, HBP1, ELOA, BLM, STK32C, FOXQ1, SRSF2, WRN, GHRH, MAF, DHCR24, AHR, KRT19, MNX1, XIAP, PNPT1, PRKAA2, ABCC6, MAPKAPK5, BAP1, LOXL2, MAD1L1, DUSP6, CEACAM1, NTN4, DPP4, TP53BP2, HSPA2, HRAS, SUMO2, MAPT, RARB, IKBKG, PPM1B, MXI1, PDGFB, UBE2N, CDC42, HMGCR, FOXP3, ILK, CBX7, ZFX, AGT, CYP26A1, HTRA2, BCLAF1, DHX9, SPAG9, IRS2, HSPA9, SRC, P3H1, MTHFD2, JPT1, LPAR3, RAF1, CETP, GADD45G, EPOR, BLK, ITPR3, FOS, LIMK1, ALDH2, KDM5B, GHRHR, TPR, PBRM1, RBM39, PAPPA, PEX19, TRPM7, RAD51C, CEBPB, MSN, GCLC, CIT, FOXO3, RACGAP1, ZNF207, MLH1, PML, S100A6, PRMT1, CAV1, EPS8, GPC3, MAPK12, PRKCA, WNT7B, TACC3, DLL3, ESRRB, RHOA, PINX1, HAUS4, EWSR1, CKAP2, MT-CO1, CREG1, PSMB1, IL7R, SLC13A1, G6PD, CCL2, FBXO22, CDKN2A, DEK, CDC7, CTF1, PDZD2, MYCN, IL1RN, LBR, IL1A, EFEMP1, POLD1, HOXB7, DAO, ATM, BTG1, PEBP1, DLC1, PATZ1, MAP2K1, WNT5A, NOG, ITPR2, KNDC1, PSMB5, PES1, DDB1, FGF23, NOTCH3, IGF1, SYT7, MT1G, ACLY, CARF, ING2, CHD5, SMAD1, BRD7, SKP2, RBPJ, ZMAT3, HIVEP1, MAP2K2, GJA1, BDNF, PRKDC, IL7, NHEJ1, DUSP16, ATP6V0A2, MAST1, P2RY14, PLA2R1, PPP2R1A, CRISPLD2, CCND3, SUPT5H, FOXO1, HSPB1, ATG5, SYT1, BAX, ARID3A, WIPI1, NRG1, CDKN2B, ETS2, PLAU, PEA15, EHMT2, PCGF2, KLF4, YWHAB, RASSF4, PTK2B, TFG, ITGB3, PLA2G2A, DUSP1, WEE1, IL24, HIRA, EHF, TGFBR1, EPAS1, TFDP1, LIMA1, HNRNPAB, SMAD5, TNFSF13, PSMA5, MT1E, IKBKB, EIF4E, ARID1B, KIF11, AXL, PIK3CB, AIFM1, MARCKS, HNRNPC, ERCC3, GSTA4, TNFSF15, NGF, CUX1, SHC1, RUNX1, SMURF2, ENO1, EIF4EBP1, SIX1, VCAN, HMGA1, TP73, UCP2, ERCC4, CDC25A, SPOP, JUND, ENG, GGCT, ADCY5, TGFB1, LEP, NIPA2, ESR1, TPP1, PSEN1, NOLC1, TBPL1, MUS81, XRCC5, TWIST2, TCF3, NPM1, NCOR1, VDR, GRPR, MDH1, PAK2, MAP3K6, TRIM28, EMD, GPX4, ROMO1, NRAS, POLA1, LAYN, LATS1, CENPA, SOCS2, SENP7, MET, LIN9, PRDX1, PRKCD, ARID4B, MED12, MAP2K6, SUN1, IL6, NOTCH1, OGG1, MXD4, NACC1, TRAP1, STAT3, IRF3, ORAI1, RB1, MAPK9, NR3C1, STAT6, NRF1, CXCL1, CDC6, PHB2, CPEB1, SST, ZMPSTE24, OGT, TFAP2A, DOT1L, CACNA1A, FAS, CTNNAL1, SMAD6, NDRG1, FOXA1, FDPS, ATG16L1, PDCD10, PIK3R1, CDK6, BCL11B, PELP1, MST1, ELAVL1, HDAC3, MCM3AP, GSK3A, IRF1, CDK7, IGFBP1, RICTOR, SOD2, RAPGEF4, BAK1, ASXL2, TP63, RBL1, NAMPT, STN1, PDGFRB, INS, BCL6, RAD23B, ME1, HAS1, LRP2, PEX5, SPI1, HIPK2, SIRT2, KIF2C, MITF, RELA, UCP3, ELN, BRIP1, APP, KL, NINJ1, SIX6, IL1R1, MYLK, CHUK, ATF7IP, PPARG, HDAC7, HDAC4, MVP, MCU, HMGB2, TEAD4, HMGB1, RRAS2, NUAK2, TOP3B, GRSF1, NF1, EGLN1, LY6D

Column: Table3.xlsx-Common_Genes-Aging_Atlas_MSCs_aging_genes_HAGR_Ferroptosis
Genes (54): HIC1, RPTOR, SIRT6, MAPK14, CDKN1A, AKT1S1, EGFR, NRAS, HSF1, TP63, SIRT3, MDM2, ATG5, RB1, PRKCA, IL6, CREB1, PRKAA2, DDIT3, PARP1, NFE2L2, STAT3, MAPK3, AR, TFAP2A, GSK3B, PTGS2, TP53, STK11, JUN, ATM, MAP3K5, PPARA, TLR4, BMAL1, TGFB1, VCP, GPX4, SIRT1, PTEN, CDKN2A, HIF1A, MTOR, HELLS, HRAS, PIK3CA, PRDX1, ATF2, MAPK8, PML, GDF15, VEGFA, HMGB1, SQSTM1

Column: Table1.docx-0-Primer_names
Genes (7): PTGS2, CDKN2A, SQSTM1, ATF3, GAPDH, NOX4, SNCA

Column: Table4.xlsx-GSE97311_DEGs-Gene_Symbol
Genes (1006): NRN1, HLA-G, NOXO1, RBM43, HAND2, LGMN, RECK, PITX2, SH3BP1, SMYD4, ABCA9, PSG6, ZEB2, LIPG, HES4, STEAP2, XKR6, ASGR1, HMGB3, HEPH, COL18A1, GAS6, MGST1, FBLN7, CST1, FOXF2, CCNB2, FAM50B, BEND5, LRFN5, TNFAIP6, SMAD6, CPNE8, CCDC28B, PCDH10, COL14A1, TMEM120A, MYO1B, TINAGL1, FAM162B, IRX5, RAC3, FMO3, QPCT, CDCA7, ALDH3B1, CCDC85C, SACS, RIPOR3, CYP4V2, CYP26B1, ANKRD29, FHOD3, PLPP3, PNKD, CRY1, DLX3, IL34, CLDN1, ASS1, OLFML3, NOCT, WNT2B, ADCY4, HNRNPA1, GPC5, DENND2C, KCND2, MDK, TJP2, PACSIN3, PTK7, GASK1B, FRMPD1, LRRN4CL, DDIT4, INKA2, CTSZ, GPAT2, NETO2, ADAMTS5, XAF1, ANTXR1, CYP1B1, SCARB1, ETS2, REL, AFF3, CCN1, EBF2, RGS2, CHST9, PTX3, RCOR2, EFNA1, CCN6, KCNH1, CD24, HSPA6, ARSA, SLC4A4, GBGT1, ISL1, TFAP2A, LPXN, PELI1, ADAM23, JHY, ITGA1, ADTRP, IGFBP3, MRGPRF, CRYAB, CKS2, C1QTNF4, EPHB2, IL17RC, HSPB8, DBNDD1, EVA1A, PCBP3, PDGFRA, VAMP5, RPL14, SHROOM2, HAPLN1, CLCA2, C22orf15, NUDT18, NCALD, NRP2, CHST15, AIFM1, MTSS1, NMNAT2, KCNK6, JARID2, ATF3, ANKRD35, CAND2, CGA, CCDC7, ATP5MK, RGS7, PPP2R2B, GPM6B, CSMD2, LLGL2, TGFBR2, CYGB, MAZ, MMP11, NUPR1, PRDM16, ACACB, FSTL1, RNASEL, BARX1, TMEM204, CBX7, KLRC3, HLA-A, GATA2, PGF, TSC22D1, HERC6, ELFN2, MERTK, ZNF697, GPNMB, RNASE4, OAS2, DCSTAMP, BAIAP2, CTSL, BEX2, PARP3, CPZ, HSPB7, STAC, ACYP2, NXN, MAN1C1, PTGS2, HHIPL2, ZNF415, HTRA2, NOSTRIN, DDIT4L, STX1B, ADGRE5, SLC27A5, EPHB4, SERPING1, SLC25A29, PIEZO2, MAB21L2, HBQ1, SOX18, BRDT, CTSD, IL33, GBP2, PNMA2, ARHGEF4, IFI44, SLC1A3, PPP4R4, MGP, GTF2IRD1, APOL2, LHPP, TDRD7, PPFIBP2, ZNF185, GSTO2, EFNB2, GDPD3, EPHA2, CENPW, CAMKK2, SNCG, SAMD9L, GAGE2E, ERCC5, HLA-F, NTM, ANXA2R, GDF5, HSPA12A, HFE, SLC15A3, LRIG3, RILPL2, OSTM1, ICAM2, TCF3, SINHCAF, SH3D19, NHERF2, NAPRT, KCNF1, ETNK1, DIPK2A, FSD1, PURA, RETREG1, TMEM47, ABCA6, CYTL1, GALNT18, KCNK1, PLK2, MSMP, C1R, CNTN3, TMEM140, AKAP19, STAT5A, FILIP1L, ADAMTS3, OSR1, GAL3ST3, MYC, NPAS1, SAMD9, ADCY9, EMX2, STK26, SLC16A9, FMOD, IFI27, ADAM12, GCNT1, RNF144A, HLA-DRA, SKAP2, SLC16A6, TOR4A, TMEM171, CASP1, CD4, PIM1, MMP2, NOTCH3, UBE2L6, FGF12, ACCS, IDUA, GPC4, METRNL, MGLL, TRIM22, ZBTB20, ALOX5AP, INSIG1, TMEFF2, MAP2, RELB, GRIA3, BEX4, SERINC2, TIMP4, KRTAP9-8, DPYSL4, TPK1, C1S, HHIP, ARMH4, FBLN1, PDK4, KRTAP1-3, SLC22A23, ENG, NUDT11, RBM38, PAFAH1B3, TRH, ARRB1, NAV3, LRMDA, RGMA, TNFAIP2, HLA-DOA, LRRC32, SERPINB1, SERPINB2, RNF122, LOXL4, CPEB1, SERPINA9, SBSN, GRIP1, PMP22, CSPG4, TUBB2B, HNRNPA1L2, NFE2L3, TMEM26, ADAMTS9, HEY1, PCOLCE2, BST1, ZNF423, CDK6, CKM, KCNG1, FN1, TPST2, PSIP1, KCNJ8, CTXN1, HTRA1, SATB2, EBI3, COXFA4L2, PROS1, ALDH2, FAM149A, C12orf56, STMN1, KCTD14, FADS1, TEF, MAP1A, ITGB5, PM20D2, BTN3A3, PCDHB2, FGF7, ENTPD2, LTBP4, ANXA3, COL4A5, SH2D5, MARCKSL1, RBP1, CNIH2, PTN, SUGCT, NHERF1, VANGL2, ABLIM1, DDX60L, MILR1, RIPK3, CALHM5, MPL, CRLF1, MXRA7, BNC1, LMNB1, ANKRD34A, NME5, KLHL5, NAAA, CACNA1C, CADM4, PEG10, COPZ2, ARL9, S100A2, DSG2, MGAT5, EFNB3, PCDH7, MPPED2, TMSB15B, PPP1R14A, APOL3, BIRC3, IL11, CIMAP1D, NACAD, VSIR, PTGES, SIX2, STMN3, NRG1, PCLAF, PRXL2A, MAOA, ITGB2, CYSTM1, REEP2, SASH1, ADD3, SLC30A1, LARGE1, IGIP, THY1, KRT8, PODXL, NDRG4, VSTM2L, PALMD, CNTNAP2, LTBR, ACOX2, CFLAR, TREM1, CD248, MGARP, GHDC, CMKLR2, AKR1C3, SCG2, APOBEC3G, FBLN5, PINK1, HMOX1, IL21R, NINJ2, LRRC4C, IRX3, CDC20, CHKA, EGFLAM, KCNAB1, PHF11, NRXN2, PCSK6, ADAMTS7, IGSF5, PODN, ZCCHC12, ADPRH, EBF1, SPATC1L, IFI35, HSD11B1, RHOU, TMSB15A, ADGRL2, TTYH2, SIX4, PGGHG, LRRC17, FSTL5, FAM53A, BCCIP, BAMBI, PSG4, PDLIM3, MAPK13, CHI3L1, GALNT16, C1GALT1, CCND1, MSX1, PLA2G5, ECM1, DEPTOR, STAMBPL1, DIPK1A, COL11A1, ITM2C, CCN5, NOVA1, LRP4, MX2, PLCL1, TCEAL7, DCHS1, ACSL5, RPS6KA1, AP1S2, PRNP, SCN3A, ST6GALNAC3, GPX7, KCTD12, FNDC4, HSD17B6, STARD13, ANXA1, RHOJ, ANOS1, FABP5, KHDRBS3, RDH5, AGTR1, TACC2, LAMA5, HHEX, PRKD1, ANKRD6, AQP11, FAM13A, MAP1S, CDC42EP2, PLAC9, EPHX2, GPER1, FCRLA, PSG3, PIWIL3, TGFB2, PPIC, SEL1L3, ANO3, IL1RAPL1, BHMT2, NUSAP1, MYRF, SLIT3, DGKD, HLA-DPA1, PITX1, ZC3H12B, ISLR, SMO, TNFRSF21, FGFBP2, DNM1, NPW, SLC29A2, RNF150, FCRLB, KBTBD11, CYP2E1, CRIP1, CALB2, TNFSF9, VGF, SOX4, MYLK, SGCD, MYLIP, IL32, CYTH2, ZSCAN2, LAMA3, SERPINE1, KCNK4, ABHD15, SFRP4, CDH10, BAIAP2L2, BCL11A, UHRF1, BTLA, ADIRF, ADORA1, GREM2, FIBIN, FAM20A, MR1, MFAP5, MYBPH, C3orf70, ANKRD10, PLBD1, MYOM1, ABCA8, H2BC9, SYTL3, MEDAG, DNAJB1, ID1, TSHZ2, MPC2, HSD3B7, DNAAF11, ANK3, CTPS2, TPR, GREM1, MAST3, NUDT10, FST, ROR2, KANK1, SNTB1, KLF5, SLITRK4, AMER1, FZD9, ATOSB, ERCC6, NHSL3, DNER, CBX2, PMAIP1, MCOLN1, ZCCHC18, PIGZ, HOXA6, CH25H, MYO1D, APCDD1L, CFD, HECTD2, TNFRSF14, COX7A1, TMEM87B, PDE1A, PLS1, TNFSF13B, TP53I11, AMOT, KCNS2, MYH10, ISM1, AK4, EPDR1, SH2D4A, SLC35F2, EPHA3, HSPA1A, NFKBIE, SERPINI1, MFAP2, MYH11, CCNDBP1, TIPE3, TNFRSF11B, ATL1, CADM1, LGALSL, ARAP3, ZNF467, DUSP5, PRSS3, KCNK2, HLA-B, PRG4, KRT34, IFI6, TMEM88, LHFPL6, GALNT9, ZNF586, IFIT2, ECHDC3, GINS2, ANGPTL5, RAB26, WNT5A, HES6, GNG11, SLC7A2, RUSC2, HNMT, APOD, FNBP1L, CCN4, CCDC9B, TSPAN7, BHLHE41, CENPF, PSG9, RGS5, ADAMTS2, C3orf52, PI16, STARD10, PRSS35, VSNL1, IFI30, SLC24A3, OLFML2A, CAMK1D, PABPC4L, CENPV, CPA4, ARRDC3, TMEM62, CTSK, LGR4, SQOR, CCBE1, FNDC1, IL27RA, TFPI2, MEST, PXMP2, PORCN, TLE4, VEGFC, FADS2, LMO2, HTATIP2, DLX1, TNFSF4, HEG1, HILPDA, PSMB9, FAM43A, NIPSNAP1, KITLG, SELENOP, CPE, COMP, IGF2BP3, IRAK3, BST2, ALPK1, MTFP1, ANKH, CASP4, CARMIL1, CXCL16, SYNGR1, WWC1, JUP, RUNX3, CTSV, ARHGAP31, ST6GAL1, PDGFRL, HSPB2, CSDC2, PRSS2, TRO, TGIF2, GBA1, SLC31A2, CST6, CCL26, PDLIM1, SYNDIG1, SNCA, STK33, RBPMS2, KCTD6, GPR68, HLA-DMA, HGD, PIP5KL1, CKB, AOX1, NHS, ALDOC, WIPI1, FOXE1, NTN4, RRAD, IFIT1, HOXB5, NEDD4L, TYMP, IFFO2, RNFT2, PLPPR2, TXNIP, BCOR, CST2, WFDC1, COL4A6, MFSD6, PSG5, BMPER, SERINC3, LTBP2, KCNIP3, NOX4, LYPD6B, F8, XG, EPB41L3, LRRC2, ACOT11, GABRB1, EZH2, TEAD2, GJD3, SOX11, LBR, PLXNA4, OLFML1, TMEM132A, KIF26B, CD74, PELI2, CCNJL, PNPLA7, PTGDS, LRCH2, SSRP1, TAP1, CCDC81, RAB38, TCEAL2, PKIB, CALD1, AGRN, COL22A1, CES1, ABL2, LRRC49, SLC25A23, ACTG2, OLFM1, ETV4, STAT1, IGFBP6, ADAMTSL4, ARHGAP28, EBF3, SMPD1, CD200, HSD17B14, IL13RA2, SMARCC1, GLRB, LRP1, GLDN, MSLN, UCP2, SLC2A5, ZFPM2, LOX, NCAM2, CCNO, PLSCR4, DHX58, TSPAN4, DLL3, MAPK3, BEST1, HOXD11, SIK1, IRAK2, PTPRF, APBB1IP, PKDCC, CD14, MT1M, OSBP2, FOLR3, CD36, DPF3, CDKN2A, PERP, PARP10, ARL5B, CLEC14A, SLC1A1, SPR, CATSPERT, CALHM2, ZNF175, TM7SF2, ANK2, RFLNB, MYCT1, THNSL2, PNMA3, HOXA5, HMGN2, CBLB, NAMPT, ZNF626, SRPK2, ADPRHL1, ARID3B, SPATA18, PHETA2, NFASC, SHISA2, TIMP3, RASIP1, CST3, GPX3, TMEM35B, AKR1C2, RPL39L, SCD, AKR1C4, ABCC9, WNT5B, TNS3, HLA-DMB, HSPA1B, ALDH1A3, IFIT3, SEMA4A, CD68, PGBD3, PLAAT3, ZNF219, FIBCD1, ESPNL, SLC29A4, ISYNA1, MAFB, HOPX, S100A13, LBP, NINJ1, RGN, PIGF, SAMD5, SPINT2, LAMB2, GHR, CCDC89, LGALS3BP, ETNK2, SLC46A3, CREG1, ESM1, ABI3BP, NIBAN1, COL8A1, TMEM97, PLPP7, NNAT, SLC22A3, NIPAL3, FBN2, F2RL2, MB21D2, SYT7, CCPG1, SRGAP1, TEAD4, LDB2, FUOM, FAM180A, KCNMB1, OSTN, LY96, SLC2A12, CDKN1C, DCN, CERCAM, KRTAP1-5, NFKBIZ, SPARCL1, KRT18, XYLT1, PID1, GLDC, TMEM63A, NAV2, ARRDC4, IGFBP5, CLEC3B, SACK1H, TM4SF4, CTSC, PTTG1, ITGBL1, NGEF, TP53TG3, ZNF695, CDA, KRT14, CORO1A, ARHGEF35, MT1G, CYB561, SALL2, ZNF311, RHPN2, FBXO2, C11orf87, STXBP1, TMTC1, SIX1, B3GNT5, TSPAN9, FLG, RAB29
